Paper: PMC3378508
Source: Rummagene, which extracts columns of genes from supplementary tables. Genes are given as human symbols even where the study used another organism, and not in the table's order.

Column: NIHMS40368-supplement-6.xlsx-Sheet1-Gene_Symbol
Caption: tool (GeneGo Inc, St. Joseph, MI). These are listed in Supplementary tables S2 and **S6**
Genes (80): LCP2, MAP2K1, GNB1, GOLGA7, REL, GNG3, SOS1, NFKBIE, DOK1, GNAZ, SRC, HRAS, GNG4, ITK, PXN, SOS2, NFKB1, CXCL12, CXCL8, ITPR2, AKT3, GNAI3, PTK2, PTPRC, GNAO1, ZAP70, RHOA, GNG13, AKT2, NFKBIB, GRB2, RASA1, CBL, ELK1, PTPN11, RELB, FYN, GNG5, GNG7, GNG12, JAK2, PRKCQ, GNB3, PTK2B, CRKL, LAT, MAPK1, PIK3CG, NFKB2, GNGT1, MAPK3, ITPR3, IKBKB, STAT3, PDPK1, SHC1, RAF1, CHUK, GNAI1, GNAI2, GNA11, GNAQ, GNB2, CRK, RAC1, CXCR4, PLCB3, NCLN, NFKBIA, ITPR1, GNB5, CDC42, LCK, GNG11, PLCG1, RELA, CPNE9, MAP2K2, AKT1, VAV1
